Paper: PMC1626471
Source: Rummagene, which extracts columns of genes from supplementary tables. Genes are given as human symbols even where the study used another organism, and not in the table's order.

Column: 1471-2164-7-263.nxml--Symbol
Caption: important during inflammation and regulation of immune response, such as platelet-factor 4 (PF4), proteoglycan **2**  Regulation of selected genes expressed in BM-derived T-cells of SAA patientsCIAS1IL-1 AIRAK3NCF1PF4PRG2TLR2
Genes (6): IRAK3 NCF1 NLRP3 PF4 PRG2 TLR2
